Paper: PMC8675358
Gene lists read by software from the paper's tables and supplementary files (Rummagene). Names were converted to human gene symbols, whatever the organism studied; row order is not kept.

Column: fgene-12-764270.nxml--Gene_symble; fgene-12-764270.nxml--Progression-free_survival_1; fgene-12-764270.nxml--Gene_name; DataSheet1.docx-0-Gene_name
Caption: positively correlated with BIRC7, whereas BIRC5 was negatively correlated with BIRC7 (Figure 5B and **Table 4**)  IAPs correlations in lung squamous cell carcinomaBIRC1sigNBIRC2BIRC3BIRC4BIRC5BIRC6BIRC7
Genes (7): BIRC2 BIRC3 BIRC5 BIRC6 BIRC7 NAIP XIAP

Column: fgene-12-764270.nxml--IAPs_name_LUAD
Genes (8): BIRC2 BIRC3 BIRC5 BIRC6 BIRC7 HR NAIP XIAP
